Paper: PMC5629613
Source: Rummagene, which extracts columns of genes from supplementary tables. Genes are given as human symbols even where the study used another organism, and not in the table's order.

Column: 12864_2017_4026_MOESM1_ESM.xlsx-proteinBiomarker-Unnamed_1
Caption: biomarkers in KIRC. The 85 protein biomarkers, which were antibodies, targeted 79 unique proteins, 7**1**  Statistical summary of KIRC protein and mRNA biomarkers prognostic for survival (XLSX 19 kb)
Genes (49): CHEK1, RB1, XBP1, FASN, SRC, SERPINE1, IGFBP2, PDK1, G6PD, GAB2, RAF1, BCL2, RPS6KB1, PEA15, CDKN1B, PCNA, ACVRL1, PECAM1, YBX1, BAD, GATA3, CCNE1, TSC2, RAD51, MAPK9, ASNS, SHC1, CDH3, CCNB1, NFKB1, YWHAZ, CHEK2, ACACA, CASP7, ERBB2, EEF2, ERBB3, PTEN, CTNNB1, NDRG1, DVL3, RAD50, TP53, CDKN1A, FOXO3, AKT1S1, PRKAA1, EIF4EBP1, EGFR

Column: 12864_2017_4026_MOESM1_ESM.xlsx-mRNABiomarker-S1b_General_mRNA_biomarkers_predicting_survival_time_in_KIRC
Caption: biomarkers in KIRC. The 85 protein biomarkers, which were antibodies, targeted 79 unique proteins, 7**1**  Statistical summary of KIRC protein and mRNA biomarkers prognostic for survival (XLSX 19 kb)
Genes (52): TSC2, YBX1, RAB11A, PTEN, CTNNB1, ACVRL1, MAPK3, YWHAZ, BAD, PCNA, TP53, CDKN1B, EIF4EBP1, MAPK1, CASP7, MAPK9, IGFBP2, RB1, BCL2, AKT2, RAD51, GAB2, SRC, CDH3, ACACA, NDRG1, FOXO3, PECAM1, GATA3, CHEK1, FASN, RPS6KB1, EEF2, SHC1, RAD50, AKT3, SERPINE1, PRKAA1, ASNS, DVL3, G6PD, PIK3R1, PDK1, ERBB3, CCNE1, RAF1, ERBB2, NFKB1, EGFR, CCNB1, CHEK2, AKT1S1

Column: 12864_2017_4026_MOESM5_ESM.xlsx-Stage1-Marker; 12864_2017_4026_MOESM5_ESM.xlsx-Stage2-Marker; 12864_2017_4026_MOESM5_ESM.xlsx-Stage3-Marker
Caption: Using the PMC sample group, we screened for mRNA biomarkers and discovered 1**5**  Screening results for stage-specific mRNA biomarkers prognostic for KIRC (XLSX 49 kb)
Genes (147): MAPK8, WWTR1, BCL2L1, MAPK9, CCND1, CDKN1A, NOTCH1, YBX1, GAPDH, TP53, MRE11, VHL, XRCC1, SYK, DIRAS3, AKT2, EEF2K, JUN, LCK, ESR1, ANXA1, PARK7, DVL3, CDKN1B, KDR, ARID1A, BAX, SMAD1, TGM2, PIK3R1, FOXO3, NDRG1, BAK1, PEA15, INPP4B, AKT3, EIF4EBP1, MYC, GATA3, CTNNB1, ACACB, STK11, YWHAZ, CHEK2, TSC1, IGFBP2, RAD50, PDK1, BCL2, PDCD4, NRAS, FN1, SRSF1, BRAF, CCNB1, ACVRL1, CAV1, G6PD, XRCC5, AKT1S1, CLDN7, ERBB3, TFRC, BCL2L11, YAP1, MAPK14, RAB11A, AKT1, GAB2, GSK3A, SMAD4, SRC, ERRFI1, CCNE2, NRG1, PTEN, RPS6KB1, ATM, CCNE1, STMN1, GSK3B, ACACA, MAPK3, PIK3CA, MET, RPS6KA1, SQSTM1, BRCA2, PCNA, FASN, RPS6, TSC2, RBM15, PXN, KIT, PGR, STAT5A, ANXA7, COL6A1, CDH2, IRS1, BAD, FOXM1, BIRC2, RAD51, ARAF, RPTOR, RICTOR, BID, ERBB2, EGFR, MYH9, EIF4E, MAP2K1, SERPINE1, BECN1, TP53BP1, YWHAB, PRKAA1, NF2, SHC1, NFKB1, CASP7, PRKCD, EIF4G1, YWHAE, EEF2, MAPK1, ITGA2, PIK3R2, CHEK1, HSPA1A, SMAD3, BAP1, MS4A1, XBP1, CDH3, RAF1, RAB11B, RB1, STAT3, ASNS, MYH11, PECAM1, PRKCA, PRDX1, CDH1

Column: 12864_2017_4026_MOESM5_ESM.xlsx-Stage4-Marker
Caption: Using the PMC sample group, we screened for mRNA biomarkers and discovered 1**5**  Screening results for stage-specific mRNA biomarkers prognostic for KIRC (XLSX 49 kb)
Genes (146): MAP2K1, RBM15, PIK3CA, GATA3, PDK1, ESR1, IGFBP2, DIRAS3, NRG1, PTEN, PCNA, PARK7, RPTOR, BECN1, YBX1, KIT, EIF4EBP1, VHL, AKT1, STAT5A, MAPK9, FASN, ANXA1, CLDN7, NDRG1, GSK3A, XRCC1, EEF2, FN1, NFKB1, NF2, YAP1, DVL3, EIF4E, ATM, TSC2, BAD, BCL2L1, GAPDH, PDCD4, BAK1, NOTCH1, FOXO3, CCND1, PIK3R2, TSC1, ACACA, INPP4B, ARAF, LCK, SMAD3, CCNB1, MAPK14, PEA15, EIF4G1, MYH11, AKT3, PXN, RAB11B, IRS1, BAX, BRAF, G6PD, RPS6KB1, COL6A1, XBP1, ARID1A, GAB2, BRCA2, YWHAE, SHC1, CASP7, CDH2, ACVRL1, WWTR1, RPS6KA1, AKT2, PGR, BID, RAD50, RICTOR, PRKCA, MRE11, JUN, ITGA2, CDKN1A, MAPK8, RAF1, MAPK1, TGM2, ERRFI1, SYK, RAB11A, PRDX1, SERPINE1, MET, CCNE1, HSPA1A, EEF2K, YWHAB, BCL2, FOXM1, CDKN1B, ERBB3, CDH1, RPS6, CHEK1, BCL2L11, MYH9, PIK3R1, STK11, MAPK3, XRCC5, BIRC2, SRSF1, TP53BP1, RAD51, ERBB2, RB1, PRKAA1, SRC, STAT3, TFRC, SMAD1, CDH3, TP53, GSK3B, MYC, ASNS, ACACB, STMN1, YWHAZ, NRAS, CTNNB1, KDR, SMAD4, CAV1, CHEK2, EGFR, CCNE2, SQSTM1, PRKCD, ANXA7, AKT1S1, PECAM1, BAP1

Column: 12864_2017_Article_4026.nxml--Protein
Caption: III but were abundant in stage IV (Additional file 5). As shown in Table **3**  Statistics of survival time prediction of KIRC stage-specific mRNA biomarkersp *KDRFASNFOXM1CCNE1ERBB3CCNE2BCL2ACACADVL3COL6A1CCNB1RAD51RB1VHLMYH11
Genes (8): TIGAR, HSPA1A, GATA3, GAB2, FASN, AR, PEA15, ERRFI1

Column: 12864_2017_Article_4026.nxml--Gene
Genes (13): GAB2, GATA3, ERRFI1, ACACA, FASN, AR, STAT5A, RPS6, RAD51, YAP1, PEA15, HSPA1A, CCNB1
